Gene lists read by software from the paper's tables and supplementary files (Rummagene). Names were converted to human gene symbols, whatever the organism studied; row order is not kept.

Genes (54): ABCC1, ACSL4, ADGRA3, AFG3L2, AMZ1, ANGEL1, ARRDC1, BABAM1, BRSK2, CAGE1, CAMTA1, CCDC13, CGAS, COMMD4, CRELD1, CRLS1, DUSP16, EHMT2, FBXL15, FRMD4B, GPATCH3, GTPBP4, GTSE1, HCFC1R1, HEXD, INKA2, INSR, LDHB, LFNG, LIFR, LRWD1, MAPK1, MEF2C, MERTK, MYBL2, PAN2, PIGQ, PMM1, POFUT4, PRDM12, PRR15, PTEN, RPS10, RPUSD1, SEH1L, SH3BP5L, SIGIRR, SLC5A6, SNX4, SSBP1, TARS2, TUBE1, ZNF622, ZYX
Column: medscimonit-24-6946.nxml--Gene_symbol
Caption: sensitivities, specificities, positive predictive values (PPVs), and negative predictive values (NPVs) are listed in **Table 3**  Comparison of the performance of each test for differentiating NASH versus simple hepatic steatosisCK18M65ACSL4CTP1ACRLS1SIGIRRSSBP1ZNF622

Genes (5): ABCC1, AXIN2, MAPK1, RB1, SEH1L
Column: medscimonit-24-6946.nxml--Pathway_ID

Genes (5): ACSL4, CRLS1, SIGIRR, SSBP1, ZNF622
Column: medscimonit-24-6946.nxml--Test

Paper: PMC6180948
